Paper: PMC9822106 (part 96 of 178)
Source: Rummagene, which extracts columns of genes from supplementary tables. Genes are given as human symbols even where the study used another organism, and not in the table's order.

Column: pcbi.1010761.s009.xlsx-Epi_GEMs-V3009
Genes (46): PNPT1, EMSY, FLVCR2, ZFP90, FOXK2, SPRR3, URGCP, NFKB1, ALDH5A1, SMOC2, RPA1, TAF4, HSPBAP1, PHF7, ARHGEF40, ACSM3, KIF5C, ZNF292, HDDC3, MINDY1, GPR141, TSPAN13, PRR7, ADAM17, CAMKK2, CCDC91, MTHFR, DIP2B, MLLT10, PPP2R2B, UBA7, CLOCK, EIF5AL1, RGS3, APOC1, TNNI2, FOXO3, NCALD, MARCKS, TRIM33, ACTC1, CEP192, FBXL3, GCH1, CEACAM1, LINS1

Column: pcbi.1010761.s009.xlsx-Epi_GEMs-V3010
Genes (43): FOSB, GTSF1, CNOT4, TGFBR3L, FES, HECTD4, RPA1, METTL16, FAM111A, CEP126, PABIR2, FHIP2B, DHRS1, FOSL2, CPEB2, MTA2, CEP250, CYB5D2, AP5Z1, MBOAT7, SLK, SNX29, ZBTB33, ZNF333, GPX3, NLRX1, AP1AR, MSL2, ZNF484, CDK6, DNAJA4, SYNJ2BP, RPGR, MARK2, PLA2G2A, ALG6, MAP2K4, RPAP2, ZNF548, RFESD, TMEM182, STARD3, ZBTB43

Column: pcbi.1010761.s009.xlsx-Epi_GEMs-V3011
Genes (47): ELAPOR1, FAM167B, SH2B3, ARHGAP19, RHOT1, MAML1, DCN, MED1, PPP1R10, DGCR6, SETD6, HELQ, TUBGCP5, TENT5A, PIGN, TDRD3, BCAS1, ZNF445, RNF216, KLF8, TEP1, ZNF587, PKHD1L1, MAP7D3, ASXL2, MXI1, HOXD8, CD70, OTUD1, PALMD, PDS5B, PRRT3, ZNF551, MARCO, RAB8B, TOX2, MAPRE2, BRD10, INPP5K, MYCL, NEK4, POFUT4, ATF7IP2, SPARC, TNRC6A, MDC1, RAI14

Column: pcbi.1010761.s009.xlsx-Epi_GEMs-V3012
Genes (46): ARK2N, ZNF638, TMTC2, KRT78, KLHL9, DPF2, SRBD1, TCAF2, UPF3B, LRP2BP, BANP, NMB, TBK1, NFX1, NCBP3, RRAGB, RAB13, HBA2, CCL19, FAM228B, MAN2A2, DEPP1, ZNFX1, SPRR2D, ZC3H18, CAMK1D, LATS1, FAM78A, SGPP1, LAMA3, CCL22, DIABLO, TRRAP, ATP10D, MAP4K5, FSTL1, KLF2, NOD2, MEST, RND3, PKIB, SLC26A2, FBXO9, GPX3, STRBP, TP53INP1

Column: pcbi.1010761.s009.xlsx-Epi_GEMs-V3013
Genes (44): DSC3, TNFRSF11B, CMTR1, TMLHE, PROK2, PHC1, SEC16A, ZNF646, SPARCL1, TBC1D24, PHTF1, CLK2, ERMAP, TUT1, KMT2D, RAD1, ZNF419, CTLA4, TRAF5, ZNF274, NRAS, ZNF12, PTX3, TGFBR1, ABHD3, MIB1, ORC2, ITCH, PDGFA, APOBEC3G, RIF1, TBC1D14, FOSB, POLK, CRTC3, TRPM7, PRKACB, DYSF, WNT5A, TTN, ZNF394, SLC39A9, ARHGAP24, SLC9B1

Column: pcbi.1010761.s009.xlsx-Epi_GEMs-V3014
Genes (44): CLASRP, YLPM1, XBP1, RARRES2, DNAJC5, DSE, EGLN1, ISG20L2, METAP1D, CLDN4, DZIP3, SERPINB9, ARID1A, EXOC1, NADSYN1, FKBP15, KDM3A, ZFAND4, CA13, EMSY, MBTPS1, LIMD1, NGLY1, ZBTB34, KPNA2, AKAP7, TAGAP, KIFC2, USP22, ZXDC, RRM2B, PYROXD1, ARHGEF37, MT1F, CEMIP2, ELN, ETS2, MARF1, CCDC9, ZBTB1, CNOT9, IPO8, SETD1A, SNX29

Column: pcbi.1010761.s009.xlsx-Epi_GEMs-V3015
Genes (40): VPS33B, MTREX, EIF5AL1, PAQR8, MFHAS1, GCA, SEMA4F, OSGEPL1, S100A9, GMEB1, INO80B, DNHD1, C12orf76, AGFG2, MB, FBXL4, RPAP2, RNFT1, ATP6V0A2, LENG8, HEXD, ADAMTS2, AOAH, SOS1, TRIM13, FOXN2, ZNF668, XRN1, DENND4C, AREG, DCAF1, PGAP1, IL23A, TENT4A, BEX4, C20orf204, FRMD3, P4HTM, KDM3B, POC5

Column: pcbi.1010761.s009.xlsx-Epi_GEMs-V3016
Genes (46): MMRN2, ZFX, MMRN1, PPP3R1, GLIPR2, ZNF641, P2RX5, TPCN1, RUBCN, PNPT1, RCOR1, ATP6V1E2, XRN1, F3, SLFN11, INTS3, TADA2B, RAB21, ZNF276, C6orf132, PRKAB2, RFNG, ALG13, RIC8B, CCNT1, ZNF263, TRAPPC9, FABP5, BLM, PRDM1, TRIM66, GDF10, FCGBP, LAMB2, NOL4L, PTHLH, ABCB10, SLC36A1, RAD17, HCFC2, AARSD1, MMP23B, HK2, AFTPH, PGF, ATG9A

Column: pcbi.1010761.s009.xlsx-Epi_GEMs-V3017
Genes (45): BBIP1, RAB29, SLC35A3, SERINC5, DYNLL2, ZNF227, SMG5, WDR89, ARHGAP12, CD248, SLC25A36, INPP5K, N4BP2, SLFN11, ZFR, SLC16A13, ATXN7L2, ZNF776, CLEC16A, TMIGD2, TAF13, CXCR3, CDK6, UBN2, FMOD, TBL1X, ETV6, HTRA1, ANKRD36C, CLDN15, SEPSECS, ZNF569, C2orf69, GPR132, LGALS3, OTUD5, THAP2, SGPP1, ARSG, NCOA6, EVI5L, TGFBI, LYRM7, GPRASP1, GAK

Column: pcbi.1010761.s009.xlsx-Epi_GEMs-V3018
Genes (46): KLK10, APOM, GPR82, PLAGL2, ELL, ZC3H12A, RAD1, THAP5, HEXD, POFUT4, WDR54, ZNF25, GPRC5A, MAP4K5, SPEN, CLN8, CD200, SYNE2, ZNF10, ZNF324, PRKX, EML4, PMP22, CYBRD1, RNF14, WBP2NL, ACOT4, YTHDF1, ADAT2, MCOLN2, DNAJA4, TSHZ1, EXTL3, USP25, RNF111, GPHRB, ZNF84, MEOX1, EFEMP1, TAB3, CLSTN1, NUP214, ZNF585B, RASD1, PDK4, CCND1

Column: pcbi.1010761.s009.xlsx-Epi_GEMs-V3019
Genes (44): AP3M2, CBFA2T3, CTDP1, NFE2L3, AMDHD2, IP6K1, MAN2B2, TRMT10B, THAP2, ZNF275, CDH5, APP, USP28, ZNF836, TNRC6A, UGDH, UHRF2, ADAMDEC1, TP53INP2, SUMO4, RIGI, ZNF16, AP5M1, NPEPL1, ENPP4, RCAN2, LIPT1, PALM, C15orf40, SPTBN1, ABCG1, CISH, PUM1, ZNF500, CCDC144A, RABEP2, XPO7, NCOA7, INSIG1, SMAD3, HOMER1, ARPIN, OTULIN, RAD1

Column: pcbi.1010761.s009.xlsx-Epi_GEMs-V3020
Genes (43): NMT2, MKLN1, H2AC20, RSAD1, PDS5A, P2RY11, BCL6, SAMD1, ABCG1, VRK3, HEATR5B, RNF24, TUG1, TMEM88, PEX26, SMPD1, DIP2B, FAR2, ZNF77, STX3, TRPV2, TBC1D9, CYB5R1, UGDH, LAG3, CENPB, MAFK, GNS, PLEKHH2, AP3S2, PAXIP1, FANCB, SLC11A1, SGTB, TRIM39, TMEM131, ZNF225, AFTPH, LAMA3, MLLT6, DNAAF2, HMGCS1, TFRC

Column: pcbi.1010761.s009.xlsx-Epi_GEMs-V3021
Genes (41): ZNF414, CLDN1, ULK2, STRADA, HYPK, CAPN12, CKM, KLHDC7B, PRRC2A, HIP1R, ATMIN, RHBDF2, GPR137B, GCLM, SNX18, FOXJ3, CENPC, PRAM1, SNX22, SLC46A3, RDH11, YPEL2, MICA, CHERP, TOGARAM1, PPP6R2, PLVAP, ALG12, CUL4A, MED29, ATP11A, WWP1, RCOR3, BTN3A1, DENND5A, CEMIP, MAP3K11, FAM117B, FLVCR1, ERCC6, IRAK4

Column: pcbi.1010761.s009.xlsx-Epi_GEMs-V3022
Genes (47): SFXN3, AGA, ATG16L2, GALNT7, NR2C1, THEMIS, RRM2, DDX19A, EAF1, NLRC3, TUBD1, UBE2V1, COG2, STAT2, SLC11A1, PDK4, FMR1, ETV2, JAG1, PLEKHF2, TXNDC16, MUCL1, PIGM, EVI5, LRRC58, SAMD4B, RNF220, MAML1, RNASEK, ZNF564, STRBP, CITED2, SPON2, PYROXD2, CHI3L1, FAM221A, BORCS6, ANKRD35, CTDSPL2, EXOC6, DPT, KANK3, ANKRD36C, DSC3, KLHL2, USE1, CRY1

Column: pcbi.1010761.s009.xlsx-Epi_GEMs-V3023
Genes (47): PCDH12, KLHL9, LYL1, MYO15B, CCAR2, ZNF121, ZC3H18, RNF216, MAP1LC3A, TMEM120B, SLC2A3, CCL28, KLC1, CUL4A, GRIPAP1, TNFSF10, FBRSL1, EPHB6, KLHL26, ITM2A, TOR1AIP2, RASA2, DES, ZFYVE16, EGLN1, LAMA4, SEC16A, CREB3L2, ZNF451, RASD1, DDHD2, NEK9, XPO4, BIRC3, TMX3, VSIG1, SLC10A7, SYNPO, IFRD1, PRPS1, GLIPR2, KLHL8, GAN, NATD1, C21orf91, PCOLCE, SOD3

Column: pcbi.1010761.s009.xlsx-Epi_GEMs-V3024
Genes (43): ALG12, ZNF577, PTPRN2, GPD2, STK38L, KIF13B, GNPAT, GCLC, TRAPPC11, CMTM8, SBNO1, GAPDH, FABP3, VPS18, AGL, RPS6KB1, SHC1, FCHSD1, ZNG1E, HARBI1, ZNF600, EEIG1, TGFBR1, CHIT1, LY6K, SPSB2, DENND4C, RAB8B, DSG3, MEGF9, BNIP3L, ZNF506, SLC9A9, RNF6, APMAP, SLCO2B1, PPP1R12B, ZSWIM9, FOSL2, CACNB1, COL9A3, ZNF16, TTC31

Column: pcbi.1010761.s009.xlsx-Epi_GEMs-V3025
Genes (45): HDAC4, MED26, ZNF44, RAD51D, RFX3, RPRD1A, KIF21A, ZNF417, SRGAP2C, KRT14, AUTS2, MBD6, DLL4, ZFHX3, SCIMP, TXNIP, INPP5K, S100A16, NFIL3, ARMC8, LIG4, INPP5A, TMEM192, FBXO33, PUM1, KLHL8, KBTBD8, PDIK1L, S100PBP, CDK11A, SMAD4, TRIB2, SH2B1, COL12A1, STK38, GSK3B, CCR5, ASB8, SH2D3A, LMBR1L, EGR1, PACS1, KIAA0232, IKBKB, MAP3K3

Column: pcbi.1010761.s009.xlsx-Epi_GEMs-V3026
Genes (45): ACBD4, VPS33B, BTN3A3, C12orf76, ZDHHC17, MCF2L2, PRR14, RHOU, PRKRIP1, UBE4A, TMF1, MTM1, CD1D, PLCH2, SAMD9L, KCNN4, TNRC6A, GPCPD1, TAB2, ZFYVE26, COA6, SLC35A3, C3orf38, TDP1, HCAR2, GPR82, RNF169, CCN5, ZGLP1, FBXW4, TMED8, CPVL, DUOX1, RAB3GAP2, DGKD, SCRN2, GSAP, RRM2B, MYSM1, VPS13A, KCTD21, ZMYM3, THEMIS, GPR162, ACER3

Column: pcbi.1010761.s009.xlsx-Epi_GEMs-V3027
Genes (46): RRAGB, MMEL1, FBXL20, ACSF3, YTHDC2, TMEM154, SFI1, MTHFR, GPR146, FAR2, TESC, STK32C, ARMH1, OCEL1, UBR5, USP21, KLHL36, ASB1, CCDC7, SERPINB7, TRIM8, KLF4, SOCS3, RNF216, CEP170, CGAS, POMT1, BASP1, SIN3B, ADH7, DBF4B, SPATA2L, PRKAA1, ZNF468, TATDN2, G2E3, TRIB2, PTGR3, FBXO42, DOK3, LPAR6, ZMAT1, ARSD, LRIG1, PXYLP1, PUM1

Column: pcbi.1010761.s009.xlsx-Epi_GEMs-V3028
Genes (41): CAV1, S100B, DGKH, FBF1, MAVS, PABPC1L, INTS15, ZNF747, CXXC1, ZNF276, PARP12, RECK, CCR10, CCN2, ETFDH, PIAS3, PDGFA, TRPV2, ZNF687, TIA1, OCLN, DENND6A, IL12RB1, XRRA1, SEMA4F, MYC, TRABD2A, MTERF1, IFI30, PNP, LRRC8D, NAIP, ZSWIM1, COG3, OLR1, HYAL2, HMBOX1, EXTL3, RPL7, TOB1, NINL

Column: pcbi.1010761.s009.xlsx-Epi_GEMs-V3029
Genes (46): ZKSCAN3, ARPIN, ARMC7, TIE1, ISG20L2, STXBP2, MTHFR, POMT1, SLC12A6, APOE, RNF122, GRAMD1B, CFH, ZKSCAN8, FOXJ2, TINAGL1, ZSWIM1, CEP57, DICER1, PANK4, PRDM15, PGAP3, TMEM106B, CSF2, POLG2, ZNF587, SETDB2, RFESD, CD14, KCNJ8, APP, ZNF77, MYC, ATP1B1, SLC20A1, STEAP1, ZNF507, SCYL2, TUBE1, EVI5L, WHRN, TRAF3, SULT2B1, NAA25, MTMR10, FBXL20

Column: pcbi.1010761.s009.xlsx-Epi_GEMs-V3030
Genes (43): POFUT2, AKAP8L, POLG2, DCP1A, DEPDC5, TIMD4, MPEG1, TBL1X, AGO2, ZFHX3, NPRL3, MEI1, VPS9D1, USP24, TNFSF14, STAT5A, RNF111, CREB1, SACM1L, MFAP2, KDM2A, FBF1, TIGD7, ARL11, DDX51, SOCS3, SPTLC2, AQR, PABPC1L, MON1B, L1TD1, AP4E1, TAB3, CEACAM6, PIBF1, STK39, GRB10, ZSWIM4, MAU2, ZC3H12A, ZNF518A, BCOR, OTUD5

Column: pcbi.1010761.s009.xlsx-Epi_GEMs-V3031
Genes (42): POLD4, CCNYL1, GLT1D1, SDC2, ZNF107, VPS54, MBNL3, FBXL17, TBC1D25, SCLT1, ARL4A, VPS50, CMTM8, CLASRP, MTMR4, SORBS2, NRIP1, CYP3A5, ZNF680, GPX3, MUC16, PCNX2, ETV6, RRM2B, TM4SF1, CAPRIN2, RNF113A, TRAPPC11, BCKDHA, INAFM2, SF3A2, C12orf76, RENBP, NFIL3, IKBKE, CAV2, CCNB2, JAG1, UHRF2, XPA, OLIG1, MCTP2

Column: pcbi.1010761.s009.xlsx-Epi_GEMs-V3032
Genes (44): TMEM116, DRC12, EID2B, PCED1B, ZNF287, SERPINE2, HEATR5B, LDB2, AGL, APOOL, NFX1, ZBTB2, IFITM1, CNOT8, MED29, THRA, NEO1, GADD45G, CXCL10, RNF14, BORCS6, CCDC191, THADA, LYSMD3, RAB3GAP1, CENPC, MAP1LC3A, HPS4, AKAP11, NBPF20, MON1B, MTFP1, MCM3, UNK, ZC2HC1C, KCTD7, WDR83, HUS1, ATP8B2, CXADR, PXDN, SH3BGRL2, GEM, METTL8

Column: pcbi.1010761.s009.xlsx-Epi_GEMs-V3033
Genes (44): GPX1, GNG4, CSF2RB, NFKBIB, MPP7, TDRD7, STRN3, NOSTRIN, RCOR3, FBXO44, NIBAN1, NGLY1, PRKCA, MAST3, UGDH, CACNA2D4, S100A11, PCSK1N, VPS11, YTHDC2, NR1D2, CCSAP, DUSP18, PITPNC1, RNF214, PRR5, FMNL3, TNFRSF21, CMIP, ZNF200, TNFRSF9, KRT6A, ADIRF, AGTPBP1, SYNE2, STXBP5, PRIMPOL, RAB8B, TMTC2, RAB13, TOP3B, SYNGAP1, BTN3A1, CTSS

Column: pcbi.1010761.s009.xlsx-Epi_GEMs-V3034
Genes (43): IGFL2, GNL3L, PIK3R3, GPR35, KLHL9, SGK3, SERINC2, PCSK5, OAF, DNAJC10, LDLRAD4, NFYA, STXBP5, CD1E, GPR27, RNF138, NAPEPLD, ELMOD3, FAM13A, MEPCE, HSPA1A, PNPT1, ZC3H12A, XPNPEP3, KLF12, WBP1, PIP4P2, RAD51B, HERC2, NCF4, ADGRG3, MYL11, MPP7, GCLM, AGAP4, ARL4C, NUAK1, PEX26, CD74, COCH, NDRG1, PPP2R2B, PHF8

Column: pcbi.1010761.s009.xlsx-Epi_GEMs-V3035
Genes (42): ZBTB39, TAF3, TYROBP, MEF2D, CTLA4, SLC30A7, NCOA2, ZNF84, PIGN, PDE6G, SLC27A2, LGMN, CALCOCO1, RBKS, PDLIM3, LAMC1, ATP6V0A2, IL6, ZNF180, STX17, GJA1, REXO1, TBK1, ZFAND4, EPS8, CKB, NAAA, SPEF2, MICU2, C15orf40, FBRS, TMEM260, PUM1, POLL, MPP7, KRT7, FAXDC2, GATAD2B, WDR59, SUGCT, DENND3, RPL7

Column: pcbi.1010761.s009.xlsx-Epi_GEMs-V3036
Genes (43): CCNYL1, SLC16A4, STMN1, ZNF605, HCFC1, RPUSD2, TOB2, CDC42EP4, RALGAPA1, MYL1, RASSF7, ENDOV, FCMR, CCDC91, RIGI, YBX3, SETD5, ALG6, LMBR1L, ZNF678, DENND2C, ARMH3, ARMCX5, SLC7A5, ZNF420, SESN1, PTGS2, NADK, ZNF350, DGLUCY, HOXB4, OTUD3, IDNK, KIZ, LGALS7B, POGLUT1, RFX2, DIP2B, CD96, SMCR8, NFATC2, TAFA2, KPNA6

Column: pcbi.1010761.s009.xlsx-Epi_GEMs-V3037
Genes (43): NQO1, SNCG, KCNA3, TBC1D2B, WHRN, ORAI2, NFX1, RBM26, CNNM2, ADAMTS1, GALNT1, RBM14, DUSP23, NCOA2, SMIM43, COL17A1, GEMIN7, TTC22, SNX22, TTYH3, FUOM, ZNF350, ZNF280D, CYB5D1, CRCP, CATSPERG, RUFY2, IQCN, FBXO48, TRAPPC11, NPC2, IER3, ARHGEF40, KRT14, PATZ1, SP140L, NAB1, CAVIN1, PDE4D, MAP3K10, CAMK1, AGMAT, PAQR7

Column: pcbi.1010761.s009.xlsx-Epi_GEMs-V3038
Genes (44): RNASEK, C2CD3, NLRP2, FAM219B, PDZD4, POFUT2, LTN1, DSC3, COG5, TMEM168, NUDT16, NPIPB4, SMIM5, TYW1B, RNF44, ZNF395, LMBR1L, SLFN12, CD33, SPEN, ATMIN, SETDB2, RAB37, RAD17, RCHY1, ST8SIA4, TBC1D24, TNNT3, LAMC1, HILPDA, FAP, FURIN, DMAC2L, DDI2, MEOX1, PDS5A, ASB7, LIMD1, ZNF211, ZNF181, SECTM1, CCN2, ERRFI1, VPS8

Column: pcbi.1010761.s009.xlsx-Epi_GEMs-V3039
Genes (45): ZSWIM9, CCDC3, CYTL1, CXCL5, GADD45G, SOX4, PLAT, KCNMB3, ZNF507, TCF7L2, ENDOV, STC2, ZNF700, ZNF266, IL10RA, CKAP2, SH2B3, ATG9A, RC3H1, C6orf47, HBEGF, RBP1, FOXO1, HTT, ACAT1, TBC1D19, DLG4, MSR1, TCHP, GK5, SDC1, TCOF1, HCAR2, ABHD5, ANKRD52, RCOR1, HEATR1, ERO1A, PRKCD, RABL2B, SRGAP3, DOT1L, RAB11FIP4, PLEKHN1, RCAN1

Column: pcbi.1010761.s009.xlsx-Epi_GEMs-V3040
Genes (49): MILR1, LRIG1, RNF214, PUM2, SFXN5, IFIT2, IRF7, WASHC2C, SMOX, SPHK2, TOPORS, PRKAA1, PWWP2A, RHBDF2, GPM6B, JADE2, PHLDA1, ABCD1, GDPGP1, PPP1R12C, LGALS9B, ANO6, TMCC1, ZC3H8, RNF146, STEAP1, POLG2, CCPG1, MAPK8IP3, PYGO2, CNKSR3, FMO4, GBA2, RARA, PIK3C2A, IGFBP5, NAIF1, STXBP2, TNFRSF8, FAM8A1, NR2C2, ZBTB2, TACSTD2, APOL1, SPTBN1, ZNF891, GAK, ATP8B2, NMB

Column: pcbi.1010761.s009.xlsx-Epi_GEMs-V3041
Genes (40): PDP2, SIDT1, ACOX1, TRIM46, SEC24A, C19orf33, LY75, PURB, TTC31, PAQR6, CDK13, TDRD7, CDADC1, GRAMD4, PLEKHF2, CAMK1, REC8, IRAK4, SPOCK2, SEZ6, FTH1, STAT5A, AGR2, TDRD9, PRMT9, BRD10, CCNB1, MOSPD2, TUBGCP6, NMT2, RNF44, LARP4B, CXCL13, SOX2, RNF39, CGAS, CENPB, CUL4A, TRIM66, CDK1

Column: pcbi.1010761.s009.xlsx-Epi_GEMs-V3042
Genes (49): TMEM164, GOLGA7B, HCAR2, OSM, SYP, TDRD7, MCRIP2, TXNRD1, PCGF3, ABHD13, DHX34, PHLDA2, TMC5, ZNF615, SF3B3, ABHD10, FBXO33, TPM1, BCLAF3, TNFRSF13C, SIPA1L3, SS18L1, RBM27, ACKR1, PNPLA6, TRAPPC11, NLRP12, C15orf40, ERGIC1, ZNF280D, CTHRC1, JADE1, PPP1R3E, ETV6, ZNF100, SNRK, SPINT1, PRKCH, AURKB, PARP10, MPRIP, ABRAXAS1, GMPR, GOLGB1, SRGAP3, ITFG1, POLL, CTTN, MAML3

Column: pcbi.1010761.s009.xlsx-Epi_GEMs-V3043
Genes (48): ENGASE, HERC4, POC5, RHOQ, BDP1, AHI1, CCN5, TRMT10B, DENND6A, PRF1, PITPNC1, MAP1LC3B2, MS4A4A, PFKFB3, GAB1, CHST15, GNAQ, MED14, KIF22, BRD10, HMGCS1, GUCY1A1, GAB3, GCC1, CREB1, BEX4, GPR15LG, ZNF461, VSTM1, RUNDC1, NOP9, USP21, RC3H2, RPRD1A, FOXO1, COXFA4L3, XRCC4, SLC25A30, CD70, RUFY1, ARMH3, SPNS2, AUTS2, STK24, CUL5, CLCN7, CRKL, LMBR1L

Column: pcbi.1010761.s009.xlsx-Epi_GEMs-V3044
Genes (47): SLAMF7, RAB27A, RAB33B, SBNO1, GPR82, RNF141, GEM, PIAS2, STN1, IL6, CPLX1, INSR, PBX2, CLDN15, ARL5B, DENND1B, UGCG, ZNF48, EPM2AIP1, PRMT2IP, SPON1, LRRC8C, AASDH, SPIDR, TREM2, WHRN, ASTE1, LTBP4, SEMA6A, PTCH1, ZNF544, RAB11FIP4, LTN1, ZBTB20, ELL2, LAMB1, KCNN4, UBE3D, GCSAM, MARK2, TRIM8, APH1B, CYRIA, CTSD, DDHD1, PMS1, ACTR3B

Column: pcbi.1010761.s009.xlsx-Epi_GEMs-V3045
Genes (44): ZBTB1, STRN3, IKZF2, CDK11B, PAXBP1, CORO1C, C2orf76, RIC3, KHDC4, TMEM229B, TSPAN5, XRCC4, CP, CDADC1, ZNF354B, ZRSR2, KRT5, CSGALNACT1, TAPT1, SEPSECS, SLC60A2, SLC25A45, APOL1, CD302, ANAPC1, ZNF765, MMAA, LGALS7B, LMTK2, CHM, SNCG, NINL, BLOC1S6, FGD3, LPAR6, MPZL3, CCR7, NCOA2, NRGN, ADNP, OAS3, HSPBAP1, MT1F, SLF2

Column: pcbi.1010761.s009.xlsx-Epi_GEMs-V3046
Genes (42): RAB11FIP1, CSGALNACT2, CFB, C6orf47, ZNF91, PGM2L1, ASCC3, EVI5L, DENND2D, LCORL, MLXIP, TCP11L2, FBXW7, SPATA33, COG3, HIVEP2, ZNF276, SULT2B1, VPS37B, DENND6A, RIMKLB, OPA1, RGPD5, ZNF821, ARIH1, MAPKAPK2, DGKE, RELN, MEI1, FOXJ3, TOR1AIP2, GIPR, PHC2, ANKAR, B3GNT2, CCPG1, TUBGCP2, TMEM229B, MOB1B, TAF4, BEX3, TLNRD1

Column: pcbi.1010761.s009.xlsx-Epi_GEMs-V3047
Genes (47): EME2, TMEM135, HBB, TSHZ1, RAB3D, CLN8, OGT, ETNK1, PRR4, REXO1, TIPE1, SYNPO, CAMKK2, ZNF227, ZNF544, RADX, MTSS1, ACSL1, MZB1, NAIP, CRTC1, URGCP, SEMA4A, NUAK1, FRMD8, KLRC2, MXRA5, SFXN5, NOMO1, TLE1, PAXIP1, SLX4, GJA4, HPS3, FBP1, PHTF1, UBR5, FGFR1, RP9, TNIP3, LLGL2, CEP350, LGMN, PIK3R1, RXRA, ADAMTS4, MDM4

Column: pcbi.1010761.s009.xlsx-Epi_GEMs-V3048
Genes (47): GMFB, CNKSR3, ARID3A, PRKAR2B, USP6, ARMH3, THEM4, UBR3, MAP3K1, MVD, NAP1L5, DNAH1, TK1, HAGHL, CENPB, NAMPT, ECD, LTO1, MARCKS, CPNE7, COA6, ACACB, COL5A3, SERPINB2, RPL23A, ZC3H7A, TMOD2, MTF1, SETD7, ZBTB4, RAI14, COQ10A, PURA, SHPRH, ST6GALNAC6, MGA, CCDC32, SLC20A1, WDR26, SLC1A7, GNG7, CWF19L1, CP, POLR1F, SLX1A, HDAC4, LEPR

Column: pcbi.1010761.s009.xlsx-Epi_GEMs-V3049
Genes (40): RHOB, TAGAP, STXBP3, POFUT2, MED1, ZNF765, TOGARAM1, CUL3, NTRK2, DEPDC5, AVL9, PLEKHN1, TMLHE, R3HDM1, B3GNT2, CAV1, KLHDC4, PDCD1, ZNF562, TMEM229B, IL1R2, ZNF550, ANKFY1, RNF169, FGFR1, MAP4K2, SIDT2, KDM5C, HEATR5B, SIRPG, EPG5, PPIC, AGFG2, CTSO, USF1, SLC35E1, SOS1, BCAS4, ZSWIM9, HIPK3

Column: pcbi.1010761.s009.xlsx-Epi_GEMs-V3050
Genes (42): CCDC71L, EDNRB, ALDH3B1, NRAS, SPMIP4, RANBP9, FBN2, RNF111, SLC4A7, UBXN7, ATXN2, ZNF783, ZNF26, C21orf91, SLC9A6, RNF144B, NPIPB5, ZNF84, FBXO46, DUSP23, CHIC1, TAF4, MILR1, PDE4A, FRS3, SELENOM, PIK3CB, COG8, FASTKD5, TGFBR3L, TMEM41B, NOCT, BLVRB, DDX51, LEMD3, SEC24B, RFX5, IER5, RPA1, TMEM106A, RIC1, STAB1

Column: pcbi.1010761.s009.xlsx-Epi_GEMs-V3051
Genes (42): TTC22, ZNF182, ZNF317, PGAP1, ZFYVE28, RYBP, TTC31, KRT18, ADGRE2, MT1F, LMTK1, CCL4L2, USP12, MLLT6, RMDN2, ASAH1, RAB24, PAXIP1, CTSK, BTG2, RNF168, CENPT, HIP1, DDIT3, G0S2, TMEM273, CUL5, ANGPTL4, RHOQ, PRKCE, ANK3, XCL1, TSLIG3B, C2orf42, SPRR2B, PPP1R14B, DGKH, SOAT1, RFTN1, HIPK2, ISLR, RASA3

Column: pcbi.1010761.s009.xlsx-Epi_GEMs-V3052
Genes (44): PYROXD2, NRL, SECTM1, SUZ12, GPR155, FCRL2, RAB27A, CLCN6, PLCL1, TUBGCP6, ATAD2B, KAT7, EID2B, KAT2B, NOTCH2, ARAP3, EPC2, UNK, SCG5, ESF1, ZNF160, SLC7A5, CORO7, SMAD1, ZC3H12A, P2RY11, RPAP2, SYNJ1, IFI44L, METTL16, IRAK1, SOCS7, IER3, RAD54L2, CRLF3, HEATR3, CWC25, SPNS2, MPP7, DENND4A, KRT81, KIAA2013, SERF1A, ITGA6

Column: pcbi.1010761.s009.xlsx-Epi_GEMs-V3053
Genes (46): ZKSCAN8, RAB11FIP1, GNG8, LGALS3BP, SUZ12, PLCG1, SPARCL1, PTCD3, YY1AP1, KLHDC4, SLC60A2, POLR3A, COMP, RADX, RASA1, CREB3L2, BEX3, MGRN1, TRPV2, TMEM245, PDLIM5, UBR1, ARRB1, USP36, SYNC, MTSS1, TNFRSF18, PPP1R3D, WASHC2C, OSGEPL1, TRAF3, FBXL20, GARIN2, JAK3, KBTBD3, ZNF350, STK39, CUL4A, PLCB2, NAA16, CRISPLD2, ZNF638, NRIP1, APOBEC3G, GTF2IRD2B, TCF7L2

Column: pcbi.1010761.s009.xlsx-Epi_GEMs-V3054
Genes (46): ZBTB44, IREB2, SESN2, PRKAA1, IDE, SIRAL2, IFI27, METTL16, TBKBP1, SYK, TENT4B, SLC9B1, PPP6R2, NGDN, SMPDL3A, RAB21, FAM167B, ATG2A, ZNF236, MAP3K11, DPYD, NAPB, APPL1, EP300, ATE1, ZCCHC3, MAST3, ZNF668, NCALD, PRKD3, SUGP2, MMP25, PARD6B, HYCC2, NDE1, MIS18BP1, FBXL17, MAML3, FGD2, SLC35A3, ARID3B, PPP1R21, RGS16, ZNF484, VHL, FGR

Column: pcbi.1010761.s009.xlsx-Epi_GEMs-V3055
Genes (44): HBEGF, TGFA, SLC25A26, AQR, PRH1, MRPL1, SPRR1B, RANBP6, TOX, BBS2, CLOCK, ZNF281, PPP6R1, MPPE1, ZNF395, LSM14B, SLC39A10, WASHC2C, MCTP2, ELF4, FIG4, SNAPC4, PCGF3, CBL, ANGPTL2, ZNF529, PI4KB, SP2, ANKRD44, NCOA6, MNT, KLHL6, SLC20A1, HEATR3, QPCT, SAMD10, XPO4, IRAK1, POLR2M, ITGB8, OTULINL, ZNF577, GCLC, UVRAG

Column: pcbi.1010761.s009.xlsx-Epi_GEMs-V3056
Genes (47): ATG16L1, VPS52, ARL14EP, KCNE1, ZNF414, ZNF766, EBF1, PTPRB, PCNX1, ARNT, TAOK1, SCEL, CALML3, INTS15, ST8SIA1, SNTB1, MED13, TRIB1, ELK4, CDK10, NOL10, ASXL1, GRAMD1B, ZNG1E, RAB20, ALS2, PSD4, NIN, ALG13, ETV6, LMNB1, GALNT2, MT1X, ZNF284, CHIC1, HSPA1B, TUBGCP6, MZF1, NOP9, DHX57, KLF9, IQCB1, FGD4, ADNP2, MAD2L1, ZNF217, DMXL1

Column: pcbi.1010761.s009.xlsx-Epi_GEMs-V3057
Genes (47): SELENOO, MPZL3, RCBTB2, ASPN, RBM47, GARIN2, USP18, IL23A, ZNF510, PGGT1B, EDEM1, ATP11B, CARS2, TUBD1, ZNF699, FSTL1, C3, APOBEC3D, ACSF3, BAG5, BTN3A3, ARRB1, TYW1B, POFUT4, TCAF2, ETNK1, ARHGEF6, NBPF19, CEP170, SNCG, LASP1NB, MCM9, ARL8A, ASB8, HERC1, UBE4B, SLC25A35, ATXN7L2, ZNF845, SNX14, CASS4, CTTN, XPNPEP3, FBXL20, LRRC17, C1orf56, ZNF770

Column: pcbi.1010761.s009.xlsx-Epi_GEMs-V3058
Genes (44): PPP1R14B, ADAMTS9, VEGFA, LAMB3, DIDO1, DAPL1, SLC30A1, SENP5, NUMA1, CNEP1R1, VPS13B, SCGB3A1, CAPN12, S100P, TAB2, RIGI, UCHL1, RAPGEF3, ZBTB10, IL1R1, BAG3, SLC2A6, DLC1, CYB561D1, ALDH1A1, COP1, HEXIM1, F2R, SELE, MARCKSL1, RAB13, ZXDC, ALS2, OVOL1, WDR59, NUP210, CREB3L2, AEBP2, USF3, RALGDS, CEP350, PPP6R1, NRP1, ING1

Column: pcbi.1010761.s009.xlsx-Epi_GEMs-V3059
Genes (45): ULK2, EVI5, UBE2Q1, NBPF3, ZNF586, IGFL2, POLR2J2, ANKZF1, CHRNE, PPFIBP1, ESCO1, ZNF766, ZC3H8, FANK1, DCAF5, ANKDD1A, APBB3, SNX13, TLR4, SHTN1, USP12, LPAR6, NFE2, GIMAP8, TRIB2, TLK1, TOP3B, YJU2B, DDHD2, SIPA1L1, SHPRH, DPT, GSAP, HDDC3, PXK, SMAD4, MAN2A1, FEM1B, CCL28, TMED8, NUP98, ACSM3, MLC1, PTPRN2, FOXJ3

Column: pcbi.1010761.s009.xlsx-Epi_GEMs-V3060
Genes (42): DLG1, ELAPOR1, SF3A2, PBRM1, TMEM120A, IFI44L, FYCO1, GPR162, METTL15, ZNF362, FOXK2, IREB2, MMGT1, THAP12, COQ10A, OSTM1, SMAD3, AFF3, F8A3, TOR1AIP2, CTSL, EEF1G, ZNF267, ZNF280D, ZMAT3, GALK2, MLKL, KRIT1, VPS45, RGS9, ZMYM3, OCEL1, ATE1, C18orf32, PAQR8, IRS2, LPAR6, DENND1A, C12orf76, CH25H, LIPA, GAS1

Column: pcbi.1010761.s009.xlsx-Epi_GEMs-V3061
Genes (41): RHOQ, JAML, LPCAT1, TRMT2B, PLAAT2, POLR3E, TRMT6, SF3A2, OPN3, PPP1R9B, BCLAF3, SNAP47, SEL1L3, LYL1, DIS3L2, BCL2L11, GRAP, MXD1, COCH, NOL9, XPO4, TFCP2, RAB24, NKRF, KANSL2, AFF3, UBR4, ATP6V1A, VPS54, DNAJB4, ZNF559, POLR1F, UACA, PAQR7, TXNDC16, C1S, TFDP2, EZH1, MKLN1, IGF2R, SNAI3

Column: pcbi.1010761.s009.xlsx-Epi_GEMs-V3062
Genes (44): ZSWIM4, ACTA2, RIF1, CFAP20, ACKR1, DOCK5, PLB1, VPS54, TBP, MDC1, CHCHD6, WWP2, FBXL5, DENND2D, SPTLC2, TMEM131, PITPNM2, ORC2, SCN3B, SNAP47, IL1RAP, DHX8, AFF3, GTPBP1, CFH, ZNF282, SOX4, EFHC1, RCAN2, POM121C, ZNF398, WDSUB1, TM7SF2, ZNF2, PDS5B, NUDT17, ARID1B, RAB21, EXOC1, ZSWIM9, CADM1, SP1, TMEM192, NAPB

Column: pcbi.1010761.s009.xlsx-Epi_GEMs-V3063
Genes (48): ATXN7, CD300E, MANBA, CRKL, TMEM107, LGALS3, CFAP410, EAF1, INTS15, C21orf91, JUNB, RALGAPA1, MON1B, ARID1A, MRTFB, KIAA0825, FAM78A, CDKN2A, RGS9, SELENOM, IL1R1, IDNK, TNKS2, NAIF1, TRIM23, NOTCH2, MXI1, S100P, HBEGF, SC5D, LHPP, ZBTB20, LAMB1, KIN, KLF5, ARHGAP11B, SETDB2, DGCR8, STAT5A, GNG7, RELCH, MAML3, AMFR, PPP4R3B, SNN, APLNR, PCNA, AGPAT3

Column: pcbi.1010761.s009.xlsx-Epi_GEMs-V3064
Genes (38): KCNE1, CASC3, SHROOM4, FAM76A, SLC25A37, SAXO6, COL15A1, VPS39, EAF1, MIB1, TAF8, KLF2, PEX39, ZNF844, KLHL26, GOLPH3, DUSP28, NUP107, CARF, TRIM33, GCHFR, GCH1, GLMN, BORCS5, MED14, CYB561D1, CLSTN1, KDM1B, ETV6, HSD17B7, RAB3GAP2, ZC3H4, MDFIC, ZNF234, CDK19, SPI1, CCNK, CARNMT1

Column: pcbi.1010761.s009.xlsx-Epi_GEMs-V3065
Genes (41): RBM12B, CCDC82, ZNF280B, PDLIM5, GALNT6, SLC37A3, TRIB2, PGGT1B, EPS15L1, FBXL5, DNAJB1, CNTRL, ID2, COG1, ZNF546, ZNF699, ENPEP, CARD11, PABPC1L, UBE2G2, IKBKE, TARBP1, RDH10, ITGB8, POLR1F, BTBD7, BTN3A3, GPR137B, HSPB8, SLC25A38, ATP6V1E2, ATG16L1, CFH, BRICD5, ZFAND4, ANGPTL2, BLVRB, ZNF18, ATXN7L1, CCDC144A, SOCS2

Column: pcbi.1010761.s009.xlsx-Epi_GEMs-V3066
Genes (44): EXOC8, OSBPL11, SGTB, CBX7, TAB2, ZDHHC7, HOPX, GPX3, SQLE, BATF, SMARCC2, PUM2, CABLES2, NAMPT, NDRG1, ZNF783, RNF141, TSPAN13, CYP3A5, MLLT10, SLC51A, PHKG2, CEACAM1, USP25, CEP120, USP4, SCLT1, CHIT1, GNG2, NCDN, FBXO38, TMEM91, APH1B, MANBA, PYROXD1, CD79A, GREM1, RNF135, EFEMP1, POU2F1, TRIM21, TFF3, SLFN13, UNK

Column: pcbi.1010761.s009.xlsx-Epi_GEMs-V3067
Genes (45): ZNF761, ELP2, SIPA1L3, TMEM260, GAPVD1, HDAC4, SVIL, ZNF862, CSF3, ZNF75D, COL8A1, VILL, ZNF845, MRE11, SERPINI1, BLTP1, LRP1, YLPM1, RPRD1A, GTF2B, APBB3, MBD2, TTYH3, KLC1, PGF, EMILIN2, OBI1, ITGB6, CDCA7, TRIM8, BCL2L11, VWA1, SESN2, WDR73, KLF5, NIPBL, ADIRF, CXCL12, ZNF701, ABHD3, GRHL1, SLC35E3, MAPK8IP3, BLTP3A, LRP3

Column: pcbi.1010761.s009.xlsx-Epi_GEMs-V3068
Genes (41): SPATA13, BCOR, SLC35A1, CAMKK2, H1-0, ZNHIT6, ZNF692, ATE1, STAC3, SGSM1, ATP10D, NBPF12, ZNF785, CDKN2AIP, NPLOC4, MMP14, ZNF524, CRLF3, SETDB1, GZMK, ADAT1, NUDT19, ATG2A, SMPD3, MPHOSPH9, ZNF280B, ZNF678, CCNY, ZBTB35, ING1, ZNF525, MYSM1, IRF7, INPP5F, ANKRD13A, TMEM65, HOOK3, MARCKS, ADRB2, PUM1, OPN3

Column: pcbi.1010761.s009.xlsx-Epi_GEMs-V3069
Genes (47): TLK1, CCDC9, XPC, ADRB2, LIMK1, FRYL, AGO2, NAIF1, AKTIP, AMTN, DIPK2A, ZBTB48, PRRC2A, SMCO4, ZHX3, KRT8, BRCC3, INPP4A, ASB8, SAMD8, HPS4, CIART, RAB3GAP2, POLD4, TMEM65, STX3, PLEKHA2, PDE12, LSR, SUZ12, ATP1B1, BRF1, IFI27, MTRFR, ZNF251, PRSS8, LBH, LGALS7B, AFF1, SLC46A3, POFUT4, NUP58, BTAF1, FRMD3, EXOC8, DNHD1, MALL

Column: pcbi.1010761.s009.xlsx-Epi_GEMs-V3070
Genes (43): DENND4A, TNFSF4, TBX1, GNA15, RELT, ALG6, MMP14, XPO7, CCDC146, IKBKE, ARAP1, KCTD18, ZNF430, PIGN, DENND1B, KCNQ1, ZBTB22, HPGDS, MGRN1, B3GNT2, YPEL1, IGFBP2, SIRPA, BROX, LENG8, CCDC186, HUS1, PCDH17, RND3, MXRA8, SLMAP, LTA, ANKRD36, TRAF5, ZBTB32, TBC1D25, SYTL3, ARSD, APOBEC3F, PPP1R3D, SKIC3, SLC2A1, ADGRG3

Column: pcbi.1010761.s009.xlsx-Epi_GEMs-V3071
Genes (46): COL14A1, MPP7, PTCD3, CD177, ZBTB24, DDI2, STXBP3, AGK, PAQR3, VTI1A, RNF41, APH1B, KRT6C, ZNF721, FOXO4, ZNF683, RETREG3, PUS10, CHN1, AKR1C2, S100A6, SEC24A, NECAP1, SP4, YTHDF3, TNKS, NCK2, ATP5MGL, DYNLT2, ASF1A, CAPRIN2, MMP9, HEMK1, C2orf68, UBE4A, PRRT2, OPN3, ZNF362, S100P, MMP23B, BCDIN3D, HECA, EGLN1, USP33, WDR6, PARP16

Column: pcbi.1010761.s009.xlsx-Epi_GEMs-V3072
Genes (46): HEATR3, ATP6V1B2, MGRN1, ARL8A, RESF1, PIK3R3, CREBBP, PDE4D, SPTSSB, ZNF687, ADRB2, KAT7, P2RY11, VPS13C, SKIC3, LRRC27, AFF1, DDIT3, BANP, CBLB, GAN, TASOR2, LMTK3, DPF2, MACIR, STX3, ZBTB18, IRAK1, CKAP4, COL5A2, VCPIP1, MYBL1, PYGO2, PCMTD2, SLC10A7, NFX1, INPP4B, TTC32, KCTD18, AGK, AGR3, ZNF316, TPCN1, NFE2L3, HUS1B, TAGLN

Column: pcbi.1010761.s009.xlsx-Epi_GEMs-V3073
Genes (44): ANKRD17, ZNF251, SFT2D2, MATN2, SUZ12, MLYCD, EIF4E3, MIDEAS, ABCA5, ALPL, HCAR3, ZNF592, TMEM106A, ARID1A, RPRD1B, TRIM4, FMR1, RPAP1, CEP78, MMP3, UBXN2A, GTPBP1, JUP, TDP1, VHL, UBR2, ADCY4, SLCO3A1, NR2C1, DENND6A, C1orf162, TACC3, GPRASP1, RBM45, CLEC4G, KAT8, TRAPPC10, SGF29, A2M, ZBTB22, IFITM3, PDZK1IP1, BDKRB2, MMAA

Column: pcbi.1010761.s009.xlsx-Epi_GEMs-V3074
Genes (42): C6orf136, IL4R, EXD3, SFN, GARIN2, PUS10, TIGIT, FANCB, UCHL1, LYST, CDK5RAP1, DIPK2B, CEP162, CDKAL1, TMEM60, USP28, KIFC2, ZNF778, CLASP2, USF1, TRIM13, TRPS1, LRRK2, SRD5A3, MLLT6, TRIM23, SLC35A1, RAB9A, SETD1B, SYNJ1, CEPT1, MAN2C1, RETREG3, CNNM2, HELQ, BMP2K, NPLOC4, ZFP30, COP1, ADNP, TRPM2, DENND4C

Column: pcbi.1010761.s009.xlsx-Epi_GEMs-V3075
Genes (46): CDH5, KLF9, LYRM1, PPIF, NEFL, WDR82, CBLB, NADSYN1, DOCK11, TYMP, MYL1, LRP2BP, SLC30A7, ZNF665, NBPF9, ADNP2, ZFAND4, COL12A1, GRB10, CKS2, AHI1, ARID1B, NBPF11, RHOBTB3, EPHX2, LTB4R, ACBD4, WDR59, SOWAHD, ITGA5, NSF, E2F3, SP2, KRT6A, CWF19L1, EOMES, SOD3, ZNF546, SEMA3A, ZNF277, TMEM33, H4C8, DNAJC27, BTG2, RMND5A, ZNF354B

Column: pcbi.1010761.s009.xlsx-Epi_GEMs-V3076
Genes (44): ZNF765, ENGASE, SLC18B1, CUL9, IFIT2, GGA3, ZNF445, MYSM1, SPATA33, BRAF, RNPC3, TMEM116, ZNF385D, MXI1, ZFAT, SLC35E1, ALPL, CD302, ETFDH, CIC, PTGS1, GPR146, DUSP28, SERPINB5, CHI3L1, SFR1, PLEKHF2, DDX3Y, RGP1, PCIF1, SENP5, ASB7, RAB2B, UBXN7, DPT, CST7, TYK2, NICN1, ATE1, BTN3A1, SLC25A24, MPRIP, PARP10, SCYL3

Column: pcbi.1010761.s009.xlsx-Epi_GEMs-V3077
Genes (46): PLCH2, ZNF362, SYMPK, DCAF8, FRS3, NOL10, MSH3, NBEAL2, MITF, SPINT1, HEXD, PLEKHO2, ANKAR, KCNMB3, MKNK2, VPS13B, ZDHHC17, ZNF516, TUBGCP6, ZNF37A, ETNK1, AGTPBP1, CXCL1, RANBP10, ZNF484, ZDHHC21, KLF2, ING5, APAF1, SETD2, DMXL1, TYMS, APOL1, DIS3, SORD, SMAD7, KIF3A, TMPRSS2, ZHX2, JADE1, TSC1, PLEKHM1, ZNF395, IRF2BPL, AMFR, KRT13

Column: pcbi.1010761.s009.xlsx-Epi_GEMs-V3078
Genes (46): TMEM164, ZNF484, HELQ, L1TD1, RIN2, SFR1, ANKHD1, WARS1, ABR, GAN, RAB8B, SH3BP2, DAB2, ZNF683, CLOCK, SPON2, RNF216, TLNRD1, UCN, ZNF407, SMCO4, SETD4, MLLT6, KDM3A, CHI3L2, ZNF281, RPRD2, BOD1L1, JUP, BLOC1S3, XPA, SNCA, UBE4A, ISG20L2, H1-2, PPP1R3E, TYW1B, C1R, INO80B, ZNF124, CLCA2, ZNF611, PRPF3, CD83, GEMIN7, ABAT

Column: pcbi.1010761.s009.xlsx-Epi_GEMs-V3079
Genes (46): FYRD1, SLC15A4, MRGPRF, ZNF318, NUP58, FAM24B, ALDH3A1, GPATCH2L, RBP5, CPE, LLGL2, SPG11, RABL2A, RNF220, TCF7, CCDC146, XPNPEP3, ETV1, DDI2, MBD5, ACSS1, OXR1, MFGE8, SNIP1, SLC25A26, STRN3, NUMA1, ALS2, PAN3, POMT1, MRTFB, TMEM170B, FBLN1, PROSER1, PARP4, RAD51B, RFWD3, OPN3, UFL1, DHX58, ATG2B, PLA2G2A, CCNB2, SF3A1, GPX1, BRPF3

Column: pcbi.1010761.s009.xlsx-Epi_GEMs-V3080
Genes (43): STAC3, ARHGAP18, PTPN12, KIAA0513, NBPF20, EPHA1, DYNC2I1, GCLC, SGTB, RBM47, SCAMP4, SENP7, HBA2, WDR54, KDM1B, RNF41, NAP1L5, GRAMD1B, DNAJC13, NEK7, CRIP2, MT1G, USP24, SCAF8, P2RY11, MCM3AP, GPCPD1, ARFGEF1, ULK2, FAM111A, CD9, MINDY1, VEGFA, RAMP2, BRWD3, LRP1, PSMA6, KANSL3, ORAI2, RNF220, DIS3L2, MAP3K7CL, CREBBP

Column: pcbi.1010761.s009.xlsx-Epi_GEMs-V3081
Genes (45): COXFA4L2, SMAD1, JUN, E2F5, LCE3D, JOSD1, GDF11, EML2, UBE4A, UBQLN2, PHACTR1, RBM47, FGF4, MDM2, NEK7, WWC3, XPO4, CSF2RA, RFX2, CES1, DDHD1, OGT, KPNA6, ODAD3, ZNF563, BACE2, SCAF4, TUBA1A, VMAC, PDPN, USP20, HS3ST1, PCIF1, WDFY3, ZNF320, PDK1, HVCN1, CENPL, TNK2, SERPINB13, TMEM45A, ANKRD49, TMEM181, ARL5B, BLTP3A

Column: pcbi.1010761.s009.xlsx-Epi_GEMs-V3082
Genes (45): SEC16A, B3GNT5, SDC4, PACS1, TRIM8, BCLAF3, ZNF764, ASCC3, INTS3, ZNF304, PRMT7, BTBD9, RB1, SNX18, RUNX1, SLC7A6OS, PGAP6, TRAPPC2, ITGA10, HILPDA, CNOT11, SLC35E2B, DENND2C, S1PR5, USP24, PLK1, ATP2A3, HEXD, ZNF316, DLG4, ZNF26, LEAP2, TENT4A, FOXN2, MAU2, ADARB1, LRRK2, UMAD1, ZNF668, CPQ, TCTN3, SATB1, BLTP3B, PILRA, S1PR2

Column: pcbi.1010761.s009.xlsx-Epi_GEMs-V3083
Genes (45): RIC8B, INSR, CMIP, CTSZ, MADD, CD83, COP1, C21orf91, RHOU, FGFBP1, ZNF512, ADA, TSPAN5, BCDIN3D, SPG11, CMC1, RCBTB2, TCIM, DEFB4A, HIVEP2, RGCC, FAM117B, COL14A1, FAM199X, FSCN1, SLC35E2B, AVL9, TRPM2, KIF21A, MMP10, ADAP1, LRRC7, C19orf47, ABCA7, PYROXD2, ZNF331, KANK3, G2E3, SNAPC4, B3GALT4, NBPF10, MTO1, ICOS, HAUS2, AGR2
